Paper: PMC7969766
Gene lists read by software from the paper's tables and supplementary files (Rummagene). Names were converted to human gene symbols, whatever the organism studied; row order is not kept.

Column: 41598_2021_85743_MOESM2_ESM.xlsx-Supplementary_Table_S1-Supplementary_Table_S1_CadH_signature_genes
Caption: those encoding E-cadherin-binding proteins (EBPs) reported by Guo et al.24 (Fig. 7a; Supplementary Table **S1**)  Supplementary Table S1
Genes (58): CNN3, TBC1D10A, SPTAN1, PRDX1, EEF1G, TWF2, SH3GL1, CCT8, DDX6, EMD, CHMP2B, EIF2S3, SLC3A2, KLC2, CIP2A, PPP1CA, EXOC3, MYO1B, BZW2, BSG, SNX2, PKP2, BMPR2, RPL23A, RPL14, NDRG1, OLA1, SCRIB, VCL, LDHA, CCS, CGN, CNOT12, CDH26, RPL24, PFN1, EIF4G2, DOCK9, SERBP1, TWF1, RACK1, STK24, MAPRE1, RANBP1, LARP1, NOP56, PAK2, HSPA5, GPRC5A, ZC3HAV1, CAPG, PKP1, PARK7, PPFIBP1, SHTN1, RAB1A, FSCN1, CTNNA2

Column: 41598_2021_85743_MOESM6_ESM.xlsx-Supplementary_Table_S5-Unnamed_9
Caption: by actin cytoskeleton-binding factors as well as cell–cell adhesion mediators (Fig. 7f; Supplementary Table **S5**)  Supplementary Table S5
Genes (6): EIF4G2, SPTAN1, PKP2, VCL, NDRG1, CAPG

Column: 41598_2021_85743_MOESM6_ESM.xlsx-Supplementary_Table_S5-Unnamed_10
Caption: by actin cytoskeleton-binding factors as well as cell–cell adhesion mediators (Fig. 7f; Supplementary Table **S5**)  Supplementary Table S5
Genes (8): PKP2, BSG, RPL23A, TWF1, KLC2, CCS, SPTAN1, TWF2

Column: 41598_2021_85743_MOESM6_ESM.xlsx-Supplementary_Table_S5-Unnamed_11
Caption: by actin cytoskeleton-binding factors as well as cell–cell adhesion mediators (Fig. 7f; Supplementary Table **S5**)  Supplementary Table S5
Genes (8): EIF4G2, NDRG1, CNN3, RPL14, RANBP1, TWF1, TWF2, FSCN1

Column: 41598_2021_85743_MOESM6_ESM.xlsx-Supplementary_Table_S5-Unnamed_12
Caption: by actin cytoskeleton-binding factors as well as cell–cell adhesion mediators (Fig. 7f; Supplementary Table **S5**)  Supplementary Table S5
Genes (7): MYO1B, VCL, TWF2, RANBP1, PFN1, BSG, EIF2S3

Column: 41598_2021_85743_MOESM6_ESM.xlsx-Supplementary_Table_S5-Unnamed_13
Caption: by actin cytoskeleton-binding factors as well as cell–cell adhesion mediators (Fig. 7f; Supplementary Table **S5**)  Supplementary Table S5
Genes (6): TWF2, PFN1, CTNNA2, RPL24, PRDX1, MAPRE1

Column: 41598_2021_85743_MOESM6_ESM.xlsx-Supplementary_Table_S5-Unnamed_14
Caption: by actin cytoskeleton-binding factors as well as cell–cell adhesion mediators (Fig. 7f; Supplementary Table **S5**)  Supplementary Table S5
Genes (8): BMPR2, FSCN1, STK24, MAPRE1, TWF1, PFN1, CTNNA2, PARK7

Column: 41598_2021_85743_MOESM6_ESM.xlsx-Supplementary_Table_S5-Unnamed_15
Caption: by actin cytoskeleton-binding factors as well as cell–cell adhesion mediators (Fig. 7f; Supplementary Table **S5**)  Supplementary Table S5
Genes (7): FSCN1, PARK7, MAPRE1, HSPA5, PAK2, VCL, CTNNA2

Column: 41598_2021_85743_MOESM6_ESM.xlsx-Supplementary_Table_S5-Unnamed_16
Caption: by actin cytoskeleton-binding factors as well as cell–cell adhesion mediators (Fig. 7f; Supplementary Table **S5**)  Supplementary Table S5
Genes (7): TWF1, PAK2, CHMP2B, PARK7, PFN1, CGN, HSPA5

Column: 41598_2021_85743_MOESM5_ESM.xlsx-Supplementary_Table_S4-Unnamed_2; 41598_2021_85743_MOESM5_ESM.xlsx-Supplementary_Table_S4-Unnamed_3
Caption: proteins, consisted of important regulators of actin dynamics, with some overlapping functions (Supplementary Table **S4**)  Supplementary Table S4
Genes (35): TWF2, LCP1, FCHSD1, RICTOR, SSH2, TWF1, KANK2, RND1, WHAMM, JMY, PFN1, TMSB4X, NCKAP1, SYNPO2, SMTNL2, EHBP1, NEDD9, WAS, ARPC2, CORO1C, PFN2, EPB41, DPYSL3, SMTN, RTKN2, FSCN1, RHOBTB2, CAP1, TMSB10, ARPC5, TCAP, ACTR2, RHOBTB3, CAPZA2, LIMCH1
